Gene lists read by software from the paper's tables and supplementary files (Rummagene). Names were converted to human gene symbols, whatever the organism studied; row order is not kept.

Genes (29): GNAO1 NCAM1 ZDHHC15 DTNA HECA CRTAC1 PDE1A MSRB3 ADCYAP1 NFIC ST6GALNAC6 MAB21L1 RGS9BP SESN3 CASQ2 ITPRIP THBS3 ATP1A2 LMF1 FGF1 SLC9A9 CDIP1 BCL2L2 TSHZ3 STUM TRIM9 COL19A1 SPSB1 SCARA3
Column: bsr-39-bsr20181173.nxml--Target_gene
Caption: expression of target genes [13]. We found that 29 genes negatively correlated with hsa-mir-550a-3 (**Table 1**)  Targets negatively correlate with hsa-mir-550a-3CASQ2NFICNCAM1C1orf95GNAO1LMF1ZDHHC15DTNASLC9A9ATP1A2SPSB1THBS3HECACOL19A1FGF1ST6GALNAC6MSRB3MAB21L1TSHZ3SESN3TRIM9SCARA3ADCYAP1CRTAC1PDE1ABCL2L2ITPRIPCDIP1RGS9BP

Paper: PMC6542760
